Gene lists read by software from the paper's tables and supplementary files (Rummagene). Names were converted to human gene symbols, whatever the organism studied; row order is not kept.

Genes (980): GAPDH, NXT1, CD58, RORA, RNF19A, NCKAP1L, CTSH, RBPJ, RFTN1, PTMS, SIRAL2, NCK2, CMTM7, IL6ST, GRAMD1B, MYH9, BACH1, ZBTB1, FAU, TOMM7, CCR4, NDUFB1, RUNX1, CORO1A, TIFA, SELL, CERK, FYN, LCP1, YWHAB, ZFAND5, LRRN3, SH2D2A, YWHAH, TNIP2, SCART1, PTPN11, TNIP1, F5, CD63, NAB1, CPNE7, NCOA1, ATP5MC1, LAP3, RPL9, FURIN, RASA3, PKIA, UBASH3B, HCST, WARS1, MT-ND4, PTPN13, ZFP36L1, CCR7, SEPTIN2, CSF2, CD79B, SEPTIN1, TSPAN5, RPS18, PFKFB3, MT-ND2, PSMB10, LIMS1, GZMM, HS3ST3B1, ALOX5AP, PHB1, ARHGAP15, AQP3, GLG1, ELK3, TNIK, TUBA4A, CCNG2, GADD45B, FNDC3B, SEPTIN6, NOSIP, ARID5B, STIMATE, SASH3, CCL5, MIS18BP1, DUSP10, ATXN7L1, PSMA7, RPS15A, TTC39C, RGS1, ZMIZ1, MT2A, SATB1, HOXB2, CTSW, CFAP20, LIME1, GZMK, EEF1B2, CD2BP2, HLA-B, CCND2, RPL14, ERN1, UBC, ELOVL5, STARD7, RNF187, DUSP1, ARL3, RBX1, CXCR6, TIGIT, JUNB, PARP8, GLUD1, LMNA, MT-CYB, APOL3, RPS9, VAV1, FKBP1A, IL7R, CHD9, KCNAB2, DOK2, SOS1, CTSB, GATA3, CPD, GCHFR, ZEB1, RASAL3, PAM, HDGF, CD7, PMAIP1, TNFRSF1B, MT-ND3, RPS3A, PLCL1, UBE2A, RARG, GBP2, STX11, CMC1, CALCOCO2, ATP8A1, G3BP1, BIRC3, PKM, NAA50, RPS23, CYC1, NCOA3, TIPARP, LAMTOR5, RPL34, ATP5MG, HMCES, MYL6, SPTY2D1, RHOG, MIIP, LY75, SNX9, MATK, PIM3, STAT5B, NOTCH2, SH3BP1, PLAGL2, INSIG1, RPS25, SMAP1, GABARAPL1, RPL7, GK, ZEB2, SUSD3, HLA-DMA, C1orf162, RPL22, CASK, DNAJB6, IL6R, EVL, MTHFD2, DPP4, IQGAP1, RPS12, AP3D1, ATP5MF, HLA-C, YWHAQ, HAPLN3, ACTN4, XBP1, GPHN, XCL1, CTSD, RPS8, CRADD, BMAL1, PABPC1, GYG1, AKIRIN2, SPOCK2, KDM6B, RAB2A, IL2RB, WNK1, RANBP1, PLEKHF1, ABI3, CRTAM, HLA-F, TMSB4X, PRKAR1B, TSPAN17, LST1, OTUD4, RPS4X, CHMP2A, DUSP2, CTSC, LSP1, IER2, LIMA1, PSMB3, USP12, HSPD1, TIMP1, PBX4, INPP4B, TNFRSF25, ATP5PB, ENO1, GLB1, GLRX, TRAF1, GNB1, COXFA4, IRF4, HNRNPLL, RCAN3, SPATS2L, SLA2, PGD, TXNIP, CAMK1, ANXA1, NDUFV2, PLCB1, GBP5, RAN, CTLA4, POLR2E, ID3, NOP53, MFHAS1, CDK6, TTN, STIP1, EEF1A1, STK17B, NFE2L2, NINJ1, JMJD1C, LMNB1, IFITM2, RPS5, CYTH1, LBH, ICOS, F2R, FBLN7, TRPS1, PTPRJ, PCBP1, AHI1, SCML4, ITGAL, JAML, RIPOR2, PPIF, APBB1IP, RPL41, IL1R1, S1PR1, ARHGDIB, GADD45A, MAN2B1, RUNX3, NR4A1, JAK1, NCBP3, FOXP3, LYST, ATP2B4, NAMPT, TNFRSF4, PRKCH, TGFB1, TSPO, GIMAP1, CALR, JPT1, ADAM12, SRGAP3, IFNG, IFNGR1, MSC, RPS27, KLRB1, MPZL3, RPL6, PRDM1, PPP4R2, PTPN6, DBI, AKTIP, CDC14A, SMC5, HLA-DPA1, FUT8, HLA-A, RPS3, IL12RB1, VOPP1, CD6, CEBPD, TET2, CHD3, RPL19, PIM2, CHMP4B, RPS24, PPM1M, LYAR, LPXN, MAF, RHBDD2, CAPG, LDHB, HLA-DQB1, TNFSF9, SMAP2, ACTR3, RPS27A, IL10RA, NSUN6, RPL36A, BLK, RPS20, USP36, C12orf75, ACP5, ALDOA, RPS6, DYNLRB1, CORO1B, GIMAP5, SYTL3, CACYBP, MAP2K3, PDE4D, GNPAT, TPST2, POLB, SYNGR2, RAB11FIP1, HDAC7, PFDN6, RSPRY1, RPL8, PPP2R2B, RPLP2, DUSP16, ZFP36, AKAP13, HDAC3, MAP1S, PDCD1, KCNN4, THADA, STAT3, ACTB, NFKBID, CSK, SNX6, FOXN3, AUTS2, HPGD, GRINA, THEM4, MALT1, CD2, FKBP8, TC2N, CCM2, MSI2, POU2F2, RPL5, RPL38, RPL30, TMSB10, ELOB, PAK2, ASXL1, PSAP, IFI6, CD151, NR1D2, FAM107B, SH2D1A, GSTP1, CST7, NT5C, LAT, KDSR, RPL39, LTB, ARAP2, TFRC, SLA, FOSB, PRDX1, RBMS1, ACOT9, SERINC3, NFKB2, ADAM10, ZNF410, ABCB1, MIDN, AKNA, SGMS1, TPM3, PFN1, GOLIM4, CD8B, RPL11, KLF10, GNG5, FCMR, OAZ1, NPTN, EPHX2, NCOR2, XCL2, BACH2, RPS28, DIAPH1, ICA1, SOD1, UCP2, RILPL2, TMEM50A, HLA-DRB1, CD247, REV3L, ANXA7, STAT5A, NBAS, CD99, NCF4, CCR8, IFI44, TPI1, RPS21, TRAF3, NMRK1, BZW1, LY6E, GPR68, USP15, HIVEP1, HERPUD1, RERE, RGS9, DGKA, KPNA2, TRAF3IP3, NCOA2, ARPC4, RAP1A, VDAC1, NF1, GZMH, ITK, BCL2L1, PHLDA1, ACTG1, ATP5IF1, ISG15, ITGA4, RPL18, HIF1A, SLC7A5, KLRK1, TICAM1, CD82, CD3E, JARID2, TOX, HNRNPUL1, CYTH3, RPS19, ZC3H12D, PICALM, FYB1, NDUFB2, PRELID1, GBP1, CCR6, PTPN7, SIRPG, CCDC107, PSMB2, ZFP36L2, DUSP4, RPL4, CBLB, SLC5A3, SEC14L1, PLIN2, IL4I1, REEP5, PTPRCAP, CD8A, CAPZB, TNFSF8, HPRT1, PSMA2, SQOR, DNAJB1, CCDC141, LAX1, GIMAP7, GIMAP4, RHOC, VAMP8, GTF3C1, RGS10, TSEN54, SHMT2, RAPGEF1, PSIP1, TPM4, BAX, RTKN2, RDX, HDIP1, IFNAR2, SERPINB9, ABRACL, MAP3K4, BHLHE40, KDM5B, RPL18A, HLA-DPB1, ZFYVE28, PIK3R1, DPYD, MAP1LC3A, LCK, OASL, AGO2, PER1, USP11, BATF, HADHB, GZMA, SLF1, HMOX2, SYTL2, TRAT1, WDR1, THEMIS, RPL32, RPS15, PNRC1, HAVCR2, OSTF1, CHST12, COX8A, MT-ND5, DDHD1, COMMD7, ARL6IP5, MAP3K8, STK24, CCDC167, TNFRSF9, SAMHD1, CNN2, RPS2, PELI1, OGDH, EEF1G, CIRBP, ARHGEF6, PLAAT4, MGAT5, PSMB9, PMVK, SDF4, CCT5, RALGAPA1, CCDC6, LEF1, KLF2, COTL1, IL32, RFX2, CD109, PARK7, MICAL1, ETF1, SCP2, DCP2, RPL21, RNF213, SIAH2, LTA, NSF, TPT1, HSPA1B, MRPS6, RAB27A, BLM, HNRNPA2B1, GLCCI1, ATP5F1C, UHRF2, PDCD4, DENND1B, HMGN2, REEP3, AGPAT4, TXNDC17, TPP1, RPLP0, FNBP1, TSHZ2, ANKRD10, SUMO2, RAB5IF, SMIM3, IL26, SERF2, LAPTM5, IKZF2, NIBAN1, FKBP5, ENTPD1, PDE8A, OAS1, RPL29, DSE, IL2RA, SRGN, CARD16, ACTR2, FXYD7, GLO1, QTMAN, TBC1D4, CEMIP2, ANKRD28, CFL1, ADAM19, KLRC2, VPS13C, CTNNA1, CTSA, NIPSNAP1, NME1, IDH2, ARF6, SMYD3, CAT, SAT1, FRMD4B, CXCR3, MYO7A, TNFRSF14, MYADM, RPL17, VAV3, PTTG1, TANK, RPL13A, CALM3, CLEC2B, TYMP, ECHS1, FERMT3, PSMB8, AAK1, SPTAN1, ISG20, RPL10A, DNPH1, BCL2, RCSD1, RAC2, IL17A, KLRD1, EIF3J, VDR, PPP1CA, LGALS3, SFT2D1, ADAT2, RGS16, GDE1, MOSPD3, DPP3, CDV3, MAST4, GMFG, ACTA2, TMEM263, GPR137B, NHERF1, ANK3, NFKBIZ, CA5B, PMM2, PSMD1, IRF9, TULP4, TOM1, PDCL3, IGFLR1, NDUFA7, ZBTB16, INPP5F, FAM241A, EML4, TGIF1, MT-CO3, CD28, NR4A3, LITAF, ARL4A, STAM, HLA-DQA1, RELB, NCR3, LAIR2, RPS14, COMMD8, ODF2L, DMAC1, PEBP1, CCL4, LAG3, ARHGAP26, STAG2, DDX60L, CKLF, RPL36, S100A6, FABP5, PRF1, PRNP, TMIGD2, C5orf15, STK17A, VCP, KIF21A, PHTF2, HCLS1, FAM110A, SLC4A10, YIPF5, ARPC1B, SRGAP2, SLC27A2, H2AZ2, ECH1, SKAP1, SDCBP, GADD45G, ARPC3, ATP1B3, SDC4, PITPNC1, MT-ND4L, TMEM154, CD59, HTATIP2, MAL, RHOH, CD4, LRBA, IPCEF1, CXCL13, MGAT4A, RPS27L, GEM, ARPC2, CDKN1A, LAYN, TM2D3, NKG7, PGM2L1, HLA-DRB5, MAEA, AOAH, BCL6, CELF2, SLC20A1, GPR174, PHF6, SH3BGRL, PHACTR2, MAN1A2, IKZF3, SLC38A1, FKBP11, NR3C1, COMMD3, RPL12, H3-3B, ST3GAL1, RPL10, RPL23A, MT-ND1, SEPTIN9, ZNRF1, STOM, RORC, CCL4L2, CCL20, EFHD2, CD3D, TRAF4, WIPF1, ETFB, DDA1, RPL3, VIM, TCF7, S100A4, IFI35, CISH, CD5, ATOX1, ADGRE5, RPL35, GNA15, AHR, ZNF267, NINJ2, SELENOT, MYBL1, UQCR11, SMS, SUPT3H, EPSTI1, RHOA, IL23R, SH3BGRL3, ANKRD12, ICAM2, TIAM1, NFKB1, PGAM1, CANX, ARRDC2, VPS37B, RPSA, IL17F, RPL13, ITM2C, BTLA, CMTM6, ID2, UGP2, JMJD6, G3BP2, CD40LG, PBXIP1, AGFG1, NRBP1, LDLRAD4, PCED1B, H2AX, UXS1, APOBEC3G, TLK1, RESF1, NDFIP2, CUL9, MICAL2, FANK1, PPP1R2, BSG, IL21R, CAP1, IFITM3, CNPPD1, NEDD8, MT1E, HACD1, REL, COX5A, OTUD5, HOPX, LMO4, BTG2, PTPN22, GNLY, RBBP8, CREM, CD83, NDUFB8, RNASET2, PTPN2, MBNL2, ITGB2, ZC3H7A, DEK, IFITM1, MPLKIP, TBL1X, TOX2, CD96, GRB2, ACADVL, JAZF1, ZNF683, NR4A2, LPIN2, RPL35A, HLA-DRA, PPARG, LPCAT4, CD27, RPS13, PPM1G, PDE7B, CASP1, TMEM167A, SAMD3, RNASEK, RAP1B, NRIP1, KLRG1, GZMB, SLC9A9, RNF149, IL2RG, SERP1, GTF3C6, FOS, TXNDC11, CUL1, ATP5MC3, TNFRSF18, TMEM134, CD3G, TNFAIP8, ARL4C, RPL37, APMAP, HERC5, DUSP5, CD74, ITPR1, MAGEH1, CHN1, CXCR4, GPR65
Column: jci-133-166357-s112.xlsx-Supplementary_Table_6-Unnamed_6
Caption: Supplemental table 4

Genes (73): MT-ND3, ZBED2, GNLY, CDK6, SRGAP3, MYO1E, CXCL13, RPS12, TIGIT, IL2RB, MX1, CCL4, CD247, INPP1, OAS1, GOLIM4, XAF1, CCL4L2, IL32, CD86, MT-CYB, LAG3, TNFRSF18, DUSP4, RPL10, SLC61A1, CCR6, TRAFD1, IFI44L, ADGRG1, IFIT1, RPL19, HAVCR2, RIN3, COMMD3, RPL28, STAT1, MT-CO3, CTLA4, AHSA1, IKZF4, PDCD1, LYST, GLCCI1, PDE7B, LAP3, CD70, ANXA1, IFI6, USP18, S100A6, OAS2, EPSTI1, DAPK2, S100A4, IFNG, BST2, SNRPD3, CD200, HLA-B, GK, PGAM1, TMPRSS3, RPL30, FABP5, ICA1, OASL, COL6A3, TASL, LIMS1, TPI1, RPL34, IRF7
Column: jci-133-166357-s114.xlsx-DEG_CXCL13_pval-Unnamed_5
Caption: Supplemental table 6

Genes (148): MYO1E, COMMD3, PDE7B, MYH9, WARS1, TNFSF9, TRAP1, GAPDH, AHI1, SLC27A2, PKM, AGFG1, REL, RGS16, TIAM1, STARD4, NUCLEOLIN, CCL5, DNAJC1, COL6A3, LYST, BTLA, PHF6, RASGEF1A, CCL3, HECTD2, GBP4, SERPINB9, CD3G, AHNAK, CBLB, VDR, MFSD2A, CXCL13, RIN3, PHEX, CD70, SLC7A5, EGR2, BCAT1, HAVCR2, ARL4C, RBL2, RFC2, PGAM1, CD200, THEMIS, MAML2, IL21R, ZNF410, LAP3, ICA1, FTH1, CD27, ACAP1, TPI1, GFI1, IFNG, IL7R, MT2A, IL2RA, MAP1LC3A, ARMH1, SRGAP3, F5, HAPLN3, RANBP1, GZMB, DUSP4, LAIR2, BHLHE40, ZBTB32, LAG3, DUSP2, ANXA1, BMERB1, CD82, ATP8B4, UBASH3B, CORO1A, CSF2, FXYD5, TNFRSF4, GOLIM4, TRIB1, CPM, MAP3K8, UST, RGS10, CD83, BCL11B, S100A6, IGFLR1, TSHZ2, ZBED2, SGPP2, CHN1, HSP90AB1, EML4, FBLN7, CCR6, GPR183, KCNK5, RDH10, KLRB1, CD52, ITM2B, OSTF1, S100A4, STX11, SERTAD1, NFKB1, LIME1, SEPTIN9, KDM6B, TNFRSF9, NINJ1, PIM3, SMS, IKZF4, IL21, LEPROTL1, SDC4, SH3BGRL3, NFE2L2, ARHGDIB, PHACTR2, NFKBID, GNG4, TRAF1, CD109, NKG7, HSPD1, RBPJ, TNFRSF18, GNG5, GK, PBXIP1, IL32, TNIP3, MAP2K3, RBBP8, RILPL2, CYBA, TIGIT, GEM, TNFRSF8, JARID2
Column: jci-133-166357-s113.xlsx-DEG_5vs1_pval-Unnamed_5
Caption: Supplemental table 5

Genes (697): RPS8, FAM180B, AATF, SS18, KRTAP3-3, GJB4, DMKN, HR, APOD, PLIN1, DES, CYBA, IFI6, FOSB, KRT18, ADH1B, WDR26, LCE2D, SNRNP70, TPX2, FADS2, TFRC, CYP4F8, CCDC88B, MMP2, CNN3, PSORS1C2, CCL19, LTBP4, PHLDB1, COL7A1, PRDX5, DERL3, CKAP4, COL6A2, CD9, HSPB2, PIK3R2, GAN, DSG4, CEBPB, ABCA7, COX7A1, NUDT1, SLC25A29, TNS2, MX1, SPON2, CA6, DDT, KLK13, DBN1, LGALS3, ALDH3A1, NDRG2, MBD3, GRN, CCN5, SDC1, PNRC1, NOL7, WNK2, ALDH3B2, MSMB, NEU2, LGALS9B, COX6A1, LCE3D, RPL14, ELN, KLK14, PPP6R1, LCE1D, RPS21, DUSP7, ACTA2, ELOVL3, NAPRT, CCND1, IFI30, THBD, PRELP, HSD11B1, SPTSSB, NUCLEOLIN, ROMO1, MT-ND2, FKBP8, CNFN, ITGAL, ETNK2, OSR2, TRAPPC5, KRT82, PLLP, LY6G6D, TPM2, TOB1, SCGB1D2, CTSD, TIMP3, IRF7, H2AC13, AADACL3, MFGE8, PKP3, CD3D, LGALS7, CAVIN1, ARHGDIA, COTL1, KRT14, ARHGAP4, ETFB, SELL, OASL, KRT78, CKB, RGS14, PRSS27, KRT33A, KRT16, CFL1, COBL, TMEM63C, EIF3K, FUT3, PER1, KRT38, ARHGAP45, SYNM, CTSV, MT-ND5, LCE3E, FTL, KRTAP9-9, MZT2A, LSP1, AHNAK, CLUH, GGT5, TNXB, MYBBP1A, ACTN1, RPLP2, ALOX15B, SLC38A5, TUBB, JUNB, CFD, LMNA, MELTF, DGAT2L6, HNRNPM, BICDL2, LGALS1, ATP5IF1, TSKU, KRT6C, SORBS1, S100A3, EPHA2, ATP5ME, RPL24, CRIP2, RAC2, ID1, ADGRD1, CALML3, PTPN6, RPL18A, SACK1G, NDUFB4, MT-ATP6, AURKB, KLK9, ATP2A3, CSRP1, KRT8, MUC1, SFRP2, CCR4, TMEM259, LDB3, MT-CO3, CD52, PRSS22, TOLLIP, LCE1C, RCAN1, FOSL1, RPLP0, FXYD1, FCHSD1, RPL36, MDFI, YWHAE, PHYHIP, KLK1, GFUS, KRTAP2-2, PADI2, COPE, KRTAP9-3, CLTA, KPRP, TPM1, PPDPF, H1-5, SNORC, EFHD1, CEP20, H2BC5, PITX1, BOP1, DSTN, H4C12, CHAD, LCN6, SDC4, LTF, MYLK, SPRR4, CCL5, PITPNM1, MMP3, SLC29A1, JPT1, FBLN2, KLF9, CST6, LCE2B, AQP9, TIMP2, KRT85, KRTAP4-9, IL4R, MYADM, IL2RG, FABP5, KRTAP19-5, LCE3A, CNBP, FBXO46, ADNP, LRP1, TIMP4, H4C4, TMEM123, LIFR, CRLF1, FGFBP1, PTPRC, BTNL9, KRT27, DDX6, TRABD, ELOVL5, MT4, EHBP1L1, ISOC2, EEF1D, DCN, FSTL3, AHNAK2, PYGB, RHOD, HIF3A, CADM3, CRYAB, LCE1B, JUP, LCE6A, LAPTM4A, GAL, SBNO2, TNFRSF21, CYSRT1, KRT19, ACP7, IL37, LMTK3, HNRNPF, RPL13A, SACK1C, COL6A1, KPLCE, PLPP3, IFI27L2, KRTAP3-2, RPSA, OBP2B, PRDX4, ADAM33, CD37, ZDHHC12, SH3BGRL2, CDC42EP1, ARHGEF4, CARD10, SLURP1, H2AC7, SPRR2F, KCNK5, H1-3, PRR9, AKR1B10, OLFM2, KRTAP24-1, ISG20, IDE, ACSBG1, CD164, CRAT, CXCL14, KRT81, IFITM2, CLDN1, TNS1, NRARP, GPR15LG, ADAM8, ANXA9, PM20D1, MAP1B, KRT1, ACACB, PDLIM4, TACC3, TREX2, GABRP, KRT83, IGFBP3, PKMYT1, ATP12A, KRT2, TAPBP, GNA12, CDH3, RGPD6, EVPL, CYP2S1, MT-CO1, PSAPL1, KRT35, TRAF3IP3, TAGLN, ATP6V1B1, KLF15, WFDC3, SPINT2, ARHGEF1, SLC6A9, LCE5A, HLA-C, TNFRSF1A, RND3, ID4, FKBP5, WFDC2, KRTAP16-1, KANK2, FGFR3, KRTAP5-7, H1-4, NHERF1, CRISP3, CILP, CSTA, EZR, DKK1, RHCG, CIDEC, LMF2, ATAD3A, APOC1, SORBS3, FBXW5, GRK6, ATP1B1, CIMAP1B, GNG12, KRT79, RAMP2, KRTAP9-4, RPL23A, APOE, SPRR1A, AQP3, CIDEA, H2AC20, RNF225, IGFBP6, TKT, MYC, KRTAP9-8, CORO1A, ZC3H12A, DDIT4, ELOVL4, KRT71, H3C15, WFS1, PDK4, DEFB4B, PCDH1, KRTAP4-7, NME1-NME2, RHOB, DEPP1, ATOH8, SPRR2A, NIPAL2, TK1, PPP1R1B, GEM, CLDN3, MZB1, DEGS2, GNA15, FGFBP2, AZIN1, KRT7, TAGLN2, RPS29, SCARA5, SAT1, ITGA3, CXCL13, FDCSP, SFN, CCN2, KRT25, KLK8, RPS6KA4, KRT15, GALNT15, LGI4, ENTPD2, CDCP1, VIM, SUSD2, TCN1, LTB4R, KRTAP4-1, DGAT2, YWHAQ, FSCN1, FYB1, PODN, MS4A1, PUM2, KRT74, PKD1L2, KRT77, PIP, RNASE1, MXRA8, GDPD3, SACK1H, MMP9, MT-ND1, MT-ATP8, TCHH, COL6A3, LY6G6C, PDGFRB, KRTAP1-1, KRTAP11-1, KRTAP8-1, KRTAP4-2, PHGDH, RPL38, PLAC9, SPRR2G, KRTAP19-1, ENO1, H3C4, ARPC5L, AWAT2, H3C14, MGP, UBE2S, FASN, CCL27, HRNR, PLIN2, TMEM54, MUCL1, SIKE1, RPL11, PABPC1, RPL9, MYH11, CD79A, MT-ND4, LGALS3BP, TGM1, ISG15, KRTDAP, FBLN1, ZNF91, TMSB10, IRS2, CMTM6, RPS12, MT-ND3, RPL10, CALML5, IRX6, A4GALT, SGCA, SERHL2, KRT6A, RPS6KB2, KRT86, MMP7, PLA2G4D, RPL26, LGALS7B, FBLIM1, KRT28, THRSP, RPL29, H2BC11, SLC7A5, LTB4R2, PSMB10, HTRA3, SEPTIN1, LAMC3, HSD11B2, KRT32, H4C6, H3C11, H4C8, MMP14, SPRR1B, PLA2G4E, RNF223, RPS6, KRT10, ATP5MK, UPP1, IFI27, RPL8, IRF9, PYCARD, TLE5, BEST2, H3C3, AQP5, STAC2, KRTAP19-3, SVIP, ZBTB16, SLPI, MYL9, MTCH1, KRT33B, LTB, RPS14, KRTAP3-1, LAD1, H2AC17, CRISPLD2, MT-CYB, DNM1, H2AC19, TG, LMNB2, DHCR7, ACTG1, H4C11, HSPB6, MMP1, LYNX1, ADRA2C, H3C2, TSC22D3, ST14, UHRF1, SOX13, H3C8, PTPRCAP, CAPG, H2AC18, PTTG1, CBR1, HLA-A, LCE2C, SPOCK1, GPT, UBD, H4C13, CAST, CBLC, TFCP2L1, KRT31, RBP4, LMOD1, POF1B, LPAR1, KRT26, SCRIB, ADIRF, RPS5, MT1X, CD7, SCNN1B, PRR15L, CD248, SLC15A1, ZFAND5, TYMP, FLG2, EEF1G, GPX3, MIB2, CHI3L1, SPARC, UGT1A7, ANPEP, HAS3, H2AC14, CD34, TXNIP, SCGB2A2, VSIG8, ISLR, EGR2, IER2, FA2H, RPL3, ALDH1L1, LY6D, SEC14L6, VASN, IGFBP5, H3-3B, ITGA5, LIPK, PLAC8, PERP, FLG, PLIN4, RPL32, KRTAP13-2, PEDS1, HS3ST6, FOXC1, SMOX, LIMS2, ALDOA, KRT6B, FRMD8, SBSN, IRX1, H2BC15, GPRC5D, CDC37, LRRC26, CACNA1H, CYP4B1, MLXIPL, ELOVL7, GSN, AXL, PHLDA2, KRTAP13-1, FLNC, PLA2G2A, IL32, MYH14, SOX15, MAB21L4, ACSL1, RPL15, SERPINA12, IGFL2, RASD1, KRTAP4-8, TPBG, PI3, TGOLN2, SELENOP, DRAP1, DNER, CNN1, DHCR24, H2AC16, RPN1, ACTG2, YBX1, EPHX1, PACSIN3, DCD
Column: jci-133-166357-s109.xlsx-Sheet1-Supplemental_Table_10_A_list_of_DEGs_in_Figure_6C
Caption: Supplemental table 10

Genes (23): CD68, FUT4, KIT, CD38, PECAM1, CD14, GATA3, THBD, CCR7, TNFRSF4, CD274, CD163, CXCL13, CR2, CD8A, PTPRC, NCAM1, CD4, CD34, CXCR3, LAMP1, ICOS, UCHL1
Column: jci-133-166357-s116.xlsx-Fluorescence_Info_for_TLS_in_AI-Supplemental_Table_8_A_list_of_antibody_for_CODEX_in_Figure_4
Caption: Supplemental table 8

Genes (1177): SLC25A29, LAPTM5, BIRC3, CD248, SPON2, CEBPA, CHI3L1, PPDPF, EPS8L2, DOCK2, SPCS3, MMP7, SPP1, ICAM1, CRNN, SULF1, CRABP1, DUOXA1, FERMT1, CBLC, HSD17B2, H2BC5, ADCY8, RPP21, KRTAP5-1, LFNG, FNDC3B, MSRB1, CBR1, PKD1, LTBP4, KRTAP1-5, PLBD1, TMPRSS11A, KRTAP10-8, ESPN, HS3ST6, MYCL, KRTAP4-4, LGALS7, SCGB2A2, H3C10, MZB1, GZMK, HNRNPA2B1, CH25H, MUCL1, KLK1, GRTP1, H2AC13, EPHA1, CD48, SULF2, TYRP1, HLA-DQB2, ISG15, OSBPL5, CYC1, KLK12, RPS4Y1, FASTK, HSPA13, ACAD9, CD22, BTLA, JSRP1, HCLS1, KRTAP5-5, RNH1, HLA-DOB, PRR15L, ADAM15, FGFBP1, TFAP2A, ERAP1, APMAP, H2AC7, EVI2B, CHST2, TYROBP, FCN1, ALOX15, RAB30, PTPRF, PPP1R12C, ACTG2, ALDH2, CRAT, NCF1, MT1X, CD52, SPTBN2, IRX3, CHMP1A, VCAN, KLK9, LCE3D, CHN1, TMSB4X, HSP90B1, TPSB2, CD14, CASP10, TNS1, RHOB, CASP1, IRF1, EPHX3, HSPB6, KRTAP16-1, STT3A, GLCCI1, GPRIN2, SLC26A4, ZBTB16, KRT14, PNPLA5, ANXA1, RACK1, FCGR2C, MAMDC2, PGLS, VPS51, ITGA4, LMAN1, ANKRD11, SLC27A4, IGFBP2, CRLF1, MAN1A1, MEI1, WFDC2, PLEKHN1, MYO1C, IMPA2, SFRP2, KLC3, VAT1, BHLHE41, IL2RG, HRAS, SLAMF7, TRIM29, DUS1L, AHNAK, PLLP, PFKL, CXCL10, SYPL1, OBP2B, VIM, CXCL14, FABP7, FMO1, HSH2D, CYTH4, NOTCH3, KRTAP4-8, H4C4, MKNK2, SELL, H2BC11, COL6A1, ISG20, GPR174, ARHGEF5, TLE5, H4C11, CD69, KRTAP10-10, TMEM259, RNF39, LCE3E, FKBP5, KRTAP11-1, ALDH3B2, CD79B, SSR4, CACNA1H, PTPRC, ALOXE3, AADACL2, KRTAP5-10, PLEKHH1, MYH2, LCE1D, PLAC8, ERBB2, SERPINA1, ABHD12B, H2AC4, H2AC8, PADI2, COTL1, HMGCS2, NCF4, SUSD2, SEPTIN6, H2AC12, LMNA, TGFBR1, NR4A1, ITGA6, CD53, ESRP2, C6orf62, SEL1L, DEFB103A, SPINK7, H2BC9, NKG7, TMEM263, COL12A1, COMT, SLC12A2, FCGR2B, SAMD9, C1QTNF9B, JUN, ANPEP, TMEM156, ERO1A, SELENOM, KRTAP2-4, MOB2, CD19, GAL, NUPR1, AADACL3, LAD1, ENHO, LCP1, KRTAP12-1, APOBEC3G, DCXR, RPS19, KRT34, H2AC17, MPEG1, PCED1B, USP9Y, PLA2G4F, ITGB1, RHCG, ICAM2, FAR2, MAPKAPK2, PHLDA2, SRP19, PSMB9, NPIPB5, LY6D, RNASE1, CD38, NDRG2, TUBB2A, ACER1, PCDHGC3, SERINC2, KRTAP10-1, DSC1, SLC4A11, SLC25A6, MMP12, CLDN4, DOCK8, SAA1, H2AC21, KRTAP19-5, SNX21, MUC4, EGR1, LTB, ARF4, CTSD, H4C13, ERAP2, JCHAIN, MEF2B, STOM, RNF144B, RHBDF1, GPX4, SP140, LY6E, CALML3, KRTAP2-3, LCE2B, MS4A1, KRTAP5-11, CLUH, FOXN1, H2AC19, APOE, PRSS12, AGFG2, H4C2, CST6, SPRR2G, ST6GALNAC4, ZC3H12A, HOPX, CSF2RB, CKB, LYPD3, CA2, PIM2, SF3B1, HSPB1, LBP, IL17RC, PARM1, LRG1, HMGN4, BLK, KRTAP3-1, SPRR3, CEP128, KRT4, UBD, UBE2J1, DDX3X, DUOX1, PDE4B, H3C4, PDIA6, GZMH, RDH12, PTP4A3, WIPF1, SORBS3, ASAP3, MYDGF, EEF2, GATA3, DENND5B, ACSBG1, KRT79, ACP6, SLC1A4, H3C14, B2M, LAMB4, RPS9, NPDC1, TCF4, SLC6A9, KRT6C, RAB31, ARHGAP15, SCEL, TBC1D9, SERPINA12, TNFRSF21, PAPOLA, LPAR6, RPL18, HSD3B1, ALDH3A1, TAS1R3, PIP, WFDC5, RAB25, CXCL9, SCRIB, BHLHA15, PIGY, CPEB4, KCNK5, SPINT1, FLG2, SMARCD2, KRTAP9-9, RAB40C, SCGB3A1, CTSZ, BLMH, MEF2C, TG, S100P, FKBP11, MMP28, KRT7, PLEC, DEFB103B, ZNF750, ERLEC1, KLRK1, ANO9, LUM, ADAM28, PYGB, THBS2, PLAT, ADH1B, CD177, NDUFS8, PRR4, SAMD3, TGM2, DSC2, PF4, HRNR, NRG1, SOAT1, CD37, FA2H, KRTAP3-3, H4C12, KRT15, FOSL1, SNX3, DCD, SPRR1B, PRDX4, KRTAP9-7, SERP1, BTK, DEGS1, PTGS1, DERL3, KRTAP5-3, H4C5, PI3, KLK6, RHPN2, C1S, CLDN17, TACSTD2, KRTAP10-11, CASZ1, GIMAP7, SPRR2D, CIDEA, AQP5, SLFN11, CD34, PLTP, C4B, NCCRP1, H4C9, HLA-C, LRRC8E, RLIM, EAF2, AOAH, IGF1, APOL1, IFNAR2, SOCS3, MASP1, WFDC3, INTS1, ELOVL3, TPPP3, ID1, PI16, H1-3, UBA6, NDUFB7, NECTIN4, DENND3, GBP6, ARHGDIB, CXCL8, H3C2, GZMA, TXNDC5, CCL4, PLA2G2A, C1R, CARD8, MOGAT1, TCN1, STT3B, KRT86, H4C14, MANF, FDCSP, FADS1, ZBTB38, NABP1, RO60, CCR5, PM20D1, CLDN3, SYT8, CTSS, TRPM4, SULT2B1, PTHLH, DGCR2, PLIN2, H3C7, ZFP36, IKZF1, CLCN7, BCL3, LAX1, CTSL, MVD, CNBP, KRTAP2-2, RPS26, G0S2, CCL17, SNORC, PPL, GABRP, NUGGC, LAMP3, SLC52A1, EDEM1, ITM2C, PNLDC1, FGFR3, MFAP3L, KRT6A, HMCN1, AIM2, IL1B, KRT13, TRAM1, LDHB, NPPC, GSTM1, S100A7A, TRAF3IP3, SLFN12L, KRTAP10-7, CAMSAP3, CYP4B1, LGALS9B, ATP13A3, KCNK7, HOMER2, SCGB1D2, AGPAT3, KRTAP10-3, SOST, H2AC14, TRIM22, EPHB3, STAC2, NLRP2, NES, CD79A, CPE, OLFM2, PDLIM4, FMO5, KRTAP9-8, JUNB, LAMP1, COL3A1, IL36RN, S100A2, PTGDS, RAB3D, CXCL13, TMEM91, H2BC14, PHYHIP, POR, RND3, ADAMDEC1, EN1, PTMS, KRT16, TSKU, KCNA3, TCHHL1, ADNP, GPT, RARG, ABCA2, ALOX5, CORO1A, SLC46A2, NUP210, KRTAP4-9, UPK3BL1, EPHB6, MNMIP1, H2BC13, CLEC2A, TPM2, LY6G6C, HMG20B, NTRK2, ITGAX, TMT1B, CXCL1, NRIP1, POU2F3, MAL, KRTAP19-3, PRSS3, TMEM176A, SAT1, ANKHD1, MGAT4B, PRODH, CALML5, IGFBP3, CEP170B, SH2D1A, BCL2A1, CHAC1, PNPLA2, CSF3, NFIC, SLC5A3, C1QC, LY96, GPR157, GSN, SH3RF2, CES4A, GPX3, CRYAB, TREX2, UPK1A, ACSL1, THEMIS2, CA6, KRT1, HLA-DMA, H3C1, MDFIC, TRIB1, DEFB4B, SLC17A9, KRTAP26-1, DYNAP, TPSAB1, TRIM7, BCAT2, STAP2, DRAP1, LCE5A, SPRR2A, IL36G, KRTAP7-1, VMP1, FCHSD2, KRTAP4-12, ADAM19, KRTAP8-1, INTS11, CYB5A, ZNF385A, SH3BGRL3, PLA2G4E, CTSB, ELOVL1, PCDH1, SLURP1, SREBF1, ZBP1, HSD11B1, CYTIP, TAF1C, ATP5F1D, HES1, GPRIN3, KRTAP4-6, GJB2, APRT, MMP2, H2BC17, CNOT12, COL14A1, XBP1, KRTAP5-8, RNASE6, KRTAP4-3, STAT1, FYB1, LCE1C, TNFRSF17, SAMSN1, KRT31, CTNND2, KRTAP10-5, ZFY, MYO1B, KRT81, MPZL2, KRTAP10-6, PLEKHG5, LGALS7B, PNOC, H3C11, LCE1B, KRTAP10-12, MUC1, HNRNPC, SOD2, KRTAP10-2, SRGN, MPST, TNFRSF13B, CYP2E1, TLE2, CITED4, ZFP36L2, CASP3, LYZ, H2AC11, ATP6V1C2, HEPHL1, KRTAP1-3, HLA-DQA1, AHNAK2, C19orf33, CPA3, PLEK, CD3D, HLA-DRA, CHP2, THAP4, KRTAP10-9, IL7R, ARHGAP9, ACTA2, DDX3Y, IRS2, SEL1L3, ELOVL4, CDHR1, CFD, MYLK, IL1RN, MGAT2, GAS2L1, TAGLN, APLNR, CDK1, H2BC12, KRT10, KYNU, SACK1C, HLA-DRB5, TSPO, GATM, AWAT1, DCT, CREB3L2, SACK1D, OPLAH, IRX6, TUBB4B, EFNA3, SASH3, H4C8, GPR15LG, KRTAP4-11, TFRC, ITGAL, TNIP3, SEC24A, FABP4, IGF2, H4C6, ANGPTL7, RHOT2, PRRX1, AP2A1, PRSS22, SYNGR1, THEM5, CXCL6, ZBTB7B, CRIP2, PKP1, LDB2, DLX3, CYP4F8, NR2F6, KRTAP9-3, C1QA, CAVIN1, TMED2, NUDT8, JUP, DERL1, CPNE5, PMEL, PPP1R13L, CD74, TNNI2, NFIX, REEP4, DHCR24, CCND1, H3C15, FBXW7, BBLN, MKI67, ARHGAP32, CTAG2, RPN1, CDC42SE2, PDZD2, S100A8, CD27, GMFG, KRTAP4-2, ANO8, EPHX2, PLPP5, SPRR4, RGPD6, PPBP, NEU2, LAMTOR4, SACK1H, CHST15, TNXB, CYP4F12, ACAP3, THBS4, C1QB, KRT75, CLCA4, OR2A7, ATP6V0C, TLCD1, KLRG1, LCE3A, C1orf116, GNA12, PNPLA1, SERHL2, ENTPD2, MMP1, DOK3, NUCB2, PDGFRB, CYBB, CD3E, PTPN6, HMGA1, MMP9, TENT5C, AZGP1, KRTAP17-1, EVI2A, HOXB6, KRTAP5-2, PRDX2, FNDC3A, ARHGAP23, H1-5, BST2, POF1B, LGALS3, KRTAP4-7, TBX3, FCGBP, RARRES2, FCRL5, SERPINB13, WNK2, ACP7, KRTAP5-7, CCER2, SEC24D, S100A9, HSPA1A, CFH, FNDC10, ST6GAL1, CARD16, CENPB, SNRNP70, FLG, HERPUD1, H3C12, PPP1R1B, RTL8A, SH3BGRL2, BANK1, DBN1, COBL, TP53INP1, DES, HLA-B, KRTAP9-4, SPDEF, AKR1B10, PEMT, KLHL6, CLCA2, POLR2E, KRT71, POU2AF1, SPRR2F, PLAC9, DSG3, CCL27, BLVRB, KRT33B, ADA2, CLTB, LYN, KRTAP3-2, H3C3, TMEM79, PITX1, F13A1, EIF1AY, TMEM184A, PARP15, BTG2, SERPINB9, TXNDC11, CRIP1, CYP4F22, CLIC3, LRRC26, RXRA, NCKAP1L, DMKN, CSGALNACT1, SMIM29, KRT6B, PRDM1, CD96, THRSP, CNN1, FADS2, MELTF, IL36A, TNFAIP8, SS18, PDK1, IL32, FCER1G, DPEP1, TACC2, ERBB3, POU2F2, CLIC4, H2BC18, CYBA, EFEMP1, BICDL2, ZNF219, EVPL, KRTAP10-4, IL19, HSPA1B, CXCL12, KPLCE, VAV1, GNB2, C5orf46, TOP2A, SPAG4, LCN2, CLEC3B, KRTAP5-6, PKLR, DNER, RPLP1, RAPGEFL1, KRT77, SPCS1, CD180, KRTAP2-1, IFI27, PTK6, GREM2, MCL1, KRTAP19-1, H3C8, OSR2, CCR2, CDC42BPG, CLPTM1L, REEP6, ARHGAP11B, ITGB2, ZNF215, MBNL1, CNFN, BRI3BP, KRT19, H2BC3, MACROD1, SLC25A1, IGSF8, RGS2, SACK1F, MT-ATP6, SBSN, SHISA2, ALS2CL, SEC14L4, EIF6, STARD4, IFITM1, KRT2, ANO1, TCEA3, RARRES1, OGT, SERPINB4, CANX, ITGB6, BTN3A1, AWAT2, RBP1, SEC11C, LILRB1, DNM1, CLDN1, HSD11B2, DKK1, SMC4, DHCR7, TMPRSS11D, ATP6V1B1, HLA-DQB1, SCARA5, C4A, PEDS1, BTNL9, ALDH1L1, CCN5, CHCHD10, DGAT2L6, SPCS2, LAMA4, PER1, METRNL, PYCARD, SEPTIN5, PTPRCAP, PDIA4, PTP4A1, KLF5, CD2, STK17B, COL6A2, HTRA3, SLC61A1, MRPL41, TMEM134, GALNT15, AACS, LY9, SPRR2B, HAS3, SPRR2E, KLRG2, H1-2, CEBPB, CBLN2, FASN, H2AC16, GPR183, NBEAL2, KRTAP4-5, FBXW5, HDAC5, ELN, PLCG2, LCP2, BNIPL, ACOT2, SELENOP, DNAJB9, RAC2, SERPINA3, FUT8, ADRA2A, ADGRG1, ICAM3, RGS1, IGLL5, SERPINB1, CSTB, SLPI, ATM, DOCK10, CHI3L2, NDUFV1, CSF3R, NOP53, KLF4, KLK13, KRTAP1-1, ANKRD35, GAN, MYH14, SERPINB3, KIFC2, SMCHD1, PNPLA7, SDF2L1, H2AC18, PMVK, PLXNB2, SLC10A3, TLR9, GALNT16, KRTAP12-3, DEFB4A, KRTDAP, GGT6, GIPC1, BAIAP2, LBR, IFI16, HLA-DRB1, UTY, S100A12, H4C15, KCTD1, GRHL3, WDR26, IFI30, BICDL1, PLA2G4D, GIMAP4, KRTAP4-1, WNT4, HIF1A, EIF3G, LLGL2, VPS28, OBP2A, FOSB, SLC15A2, IRF4, ADM, LRRC15, CPSF1, RESF1, TFCP2L1, A2M, UBXN6, CCL2, CCL22, LAMA5, SEC14L6, DGAT2, POSTN, NHSL3, RPL3, SERPINA9, ALOX15B, KRTAP12-2, LIPA, TM7SF2, TTYH1, CCL5, FABP5, SLC6A14, PSAPL1, PROM2, STK4, FLI1, P2RY10, MYH11, CXCR4, MEGF6, FABP9, ACOXL, S100A7, KRTAP9-2, CASP14, COX8A, TRAM2
Column: jci-133-166357-s111.xlsx-Sheet1-Supplemental_Table_3_A_list_of_DEGs_in_Figure_2C
Caption: Supplemental table 3

Paper: PMC10688981
